Paper: PMC10287946
Gene lists read by software from the paper's tables and supplementary files (Rummagene). Names were converted to human gene symbols, whatever the organism studied; row order is not kept.

Column: btad377_supplementary_data.pdf-15-Unnamed_1
Caption: The workflow of the experimental design is displayed in **Supplementary Fig. S1**  Click here for additional data file
Genes (5): TRAF3, PMAIP1, HSPA9, HSPA8, HSPD1

Column: btad377_supplementary_data.pdf-15-Unnamed_2
Caption: The workflow of the experimental design is displayed in **Supplementary Fig. S1**  Click here for additional data file
Genes (8): PPM1A, MAVS, IKBKB, IFIT1B, MYD88, EIF2AK3, MAPK8IP3, CTSC

Column: btad377_supplementary_data.pdf-15-TNFRSF1A
Caption: The workflow of the experimental design is displayed in **Supplementary Fig. S1**  Click here for additional data file
Genes (7): SPATA2L, GLUD1, CTSB, MAP2K5, SEPTIN4, DIABLO, CASP10

Column: btad377_supplementary_data.pdf-15-Unnamed_6
Caption: The workflow of the experimental design is displayed in **Supplementary Fig. S1**  Click here for additional data file
Genes (6): IRAK2, ISG15, DNM1L, EIF2S1, IKBKG, UBE2V2

Column: btad377_supplementary_data.pdf-15-Unnamed_7
Caption: The workflow of the experimental design is displayed in **Supplementary Fig. S1**  Click here for additional data file
Genes (5): TNIP1, CASP3, USP25, EIF3E, HMGB1

Column: btad377_supplementary_data.pdf-15-TBKBP1
Caption: The workflow of the experimental design is displayed in **Supplementary Fig. S1**  Click here for additional data file
Genes (9): ADAR, RSAD2, RBCK1, EIF2AK2, RIPK1, RIPK3, RNF31, OAS1, MX2

Column: btad377_supplementary_data.pdf-16-SPTA1_TRAF3
Caption: The workflow of the experimental design is displayed in **Supplementary Fig. S1**  Click here for additional data file
Genes (5): EIF2S1, RBCK1, TRADD, ZNF274, IKBKB

Column: btad377_supplementary_data.pdf-16-Unnamed_5
Caption: The workflow of the experimental design is displayed in **Supplementary Fig. S1**  Click here for additional data file
Genes (5): TNFSF14, TRIP6, THBD, CTSD, TRAF1

Column: btad377_supplementary_data.pdf-17-Unnamed_2
Caption: The workflow of the experimental design is displayed in **Supplementary Fig. S1**  Click here for additional data file
Genes (5): TLR8, TYK2, PLCG1, IKBKG, NFKBIB

Column: btad377_supplementary_data.pdf-17-Unnamed_5
Caption: The workflow of the experimental design is displayed in **Supplementary Fig. S1**  Click here for additional data file
Genes (5): RELA, SYK, JUN, MYD88, IFNAR2

Column: btad377_supplementary_data.pdf-17-Unnamed_10
Caption: The workflow of the experimental design is displayed in **Supplementary Fig. S1**  Click here for additional data file
Genes (9): FOS, TLR2, C3, IFNAR1, CFD, F13A1, MAPK14, VWF, STAT1

Column: btad377_supplementary_data.pdf-17-Unnamed_14
Caption: The workflow of the experimental design is displayed in **Supplementary Fig. S1**  Click here for additional data file
Genes (12): RPL15, RPL7, RPS7, RPL39, RPL13A, STING1, RPL23, RPL4, RPSA, ACE, RPLP0, RPS5

Column: btad377_supplementary_data.pdf-17-RPL14
Caption: The workflow of the experimental design is displayed in **Supplementary Fig. S1**  Click here for additional data file
Genes (12): RPS18, JAK1, RPL37A, FAU, RPL26, RPS3A, RPS21, RPS28, PRKCA, RPL31, RPS9, RPL34

Column: btad377_supplementary_data.pdf-17-Unnamed_15
Caption: The workflow of the experimental design is displayed in **Supplementary Fig. S1**  Click here for additional data file
Genes (6): RPL22L1, RPS3, RPS24, RPL5, CXCL8, RPL36A

Column: btad377_supplementary_data.pdf-17-Unnamed_17
Caption: The workflow of the experimental design is displayed in **Supplementary Fig. S1**  Click here for additional data file
Genes (5): C4A, RPS23, RPL11, C4B, RPL37

Column: btad377_supplementary_data.pdf-18-Unnamed_4
Caption: The workflow of the experimental design is displayed in **Supplementary Fig. S1**  Click here for additional data file
Genes (6): TAB2, KMT5A, SUCLG2, ABHD14B, MAFG, KIF22

Column: btad377_supplementary_data.pdf-18-Unnamed_7
Caption: The workflow of the experimental design is displayed in **Supplementary Fig. S1**  Click here for additional data file
Genes (5): ZNF689, RAB21, MCU, IDH1, PHTF1

Column: btad377_supplementary_data.pdf-18-Unnamed_9
Caption: The workflow of the experimental design is displayed in **Supplementary Fig. S1**  Click here for additional data file
Genes (6): SLMAP, DCAF16, RP2, CD5, COQ6, UBASH3A

Column: btad377_supplementary_data.pdf-18-Unnamed_10
Caption: The workflow of the experimental design is displayed in **Supplementary Fig. S1**  Click here for additional data file
Genes (6): KAT14, FBXL5, SNX10, TRIB2, RRAGD, GIMAP6

Column: btad377_supplementary_data.pdf-18-Unnamed_11
Caption: The workflow of the experimental design is displayed in **Supplementary Fig. S1**  Click here for additional data file
Genes (5): SAMD8, ASB7, NDUFA10, MCTP1, TMEM33
